Gene lists read by software from the paper's tables and supplementary files (Rummagene). Names were converted to human gene symbols, whatever the organism studied; row order is not kept.

Genes (5): KCNQ1 PTPN11 KCNH2 CACNA1C TNNT2
Column: 13287_2018_Article_947.nxml--Genetic_disorder
Caption: the slow outward potassium current (Iks) in ventricular patient-specific iPSC-CMs compared with controls (Table **2**)  Patient-specific iPSC-CMs in cardiac disease modelingKCNQ1KCNH2CACNA1CPTPN11TNNT2

Paper: PMC6062943
